Paper: PMC7932917 (part 4 of 4)
Gene lists read by software from the paper's tables and supplementary files (Rummagene). Names were converted to human gene symbols, whatever the organism studied; row order is not kept.

Column: 41375_2020_965_MOESM2_ESM.xlsx-signature_genes-Unnamed_229
Caption: and DESeq2 for RNA-Seq. Contrast matrices between selected groups are listed in Supplementary Table **S1**  Supplementary Table S1
Genes (10): SLC31A2, QRSL1, HNRNPH1, ZNF805, HECW1, KRT24, NIBAN1, SLC11A2, LRRC69, RPL22L1

Column: 41375_2020_965_MOESM2_ESM.xlsx-signature_genes-Unnamed_230
Caption: and DESeq2 for RNA-Seq. Contrast matrices between selected groups are listed in Supplementary Table **S1**  Supplementary Table S1
Genes (8): LRP12, CYP27A1, GXYLT2, DUSP23, ZDHHC9, ZCCHC7, WFS1, MTSS1

Column: 41375_2020_965_MOESM2_ESM.xlsx-signature_genes-Unnamed_231
Caption: and DESeq2 for RNA-Seq. Contrast matrices between selected groups are listed in Supplementary Table **S1**  Supplementary Table S1
Genes (8): ENO1, TSPAN32, ICAM1, SIGMAR1, SLC7A6, GNPTAB, ZBED3, CRYM

Column: 41375_2020_965_MOESM2_ESM.xlsx-signature_genes-Unnamed_232
Caption: and DESeq2 for RNA-Seq. Contrast matrices between selected groups are listed in Supplementary Table **S1**  Supplementary Table S1
Genes (5): PHF20L1, CEP70, NIPSNAP3B, ZMYM6, HLA-DRA

Column: 41375_2020_965_MOESM2_ESM.xlsx-signature_genes-Unnamed_233
Caption: and DESeq2 for RNA-Seq. Contrast matrices between selected groups are listed in Supplementary Table **S1**  Supplementary Table S1
Genes (6): PRICKLE4, ITGB7, ZNF740, ESRP2, NUDT11, VLDLR

Column: 41375_2020_965_MOESM2_ESM.xlsx-signature_genes-Unnamed_234
Caption: and DESeq2 for RNA-Seq. Contrast matrices between selected groups are listed in Supplementary Table **S1**  Supplementary Table S1
Genes (7): SKAP2, FAM222B, FYB1, ARHGAP22, SPECC1, SNW1, QTMAN

Column: 41375_2020_965_MOESM2_ESM.xlsx-signature_genes-Unnamed_235
Caption: and DESeq2 for RNA-Seq. Contrast matrices between selected groups are listed in Supplementary Table **S1**  Supplementary Table S1
Genes (7): MARF1, PABIR1, GPR176, COA4, SOCS6, TTC27, HLA-DRB1

Column: 41375_2020_965_MOESM2_ESM.xlsx-signature_genes-Unnamed_236
Caption: and DESeq2 for RNA-Seq. Contrast matrices between selected groups are listed in Supplementary Table **S1**  Supplementary Table S1
Genes (9): PNPLA4, SHOC1, PAFAH1B1, PANX1, RPAIN, MMP28, MPO, WHR1, LIPI

Column: 41375_2020_965_MOESM2_ESM.xlsx-signature_genes-Unnamed_237
Caption: and DESeq2 for RNA-Seq. Contrast matrices between selected groups are listed in Supplementary Table **S1**  Supplementary Table S1
Genes (6): DYRK2, IFIT1, PCDH10, LUZP1, MGST2, DTD2

Column: 41375_2020_965_MOESM2_ESM.xlsx-signature_genes-Unnamed_238
Caption: and DESeq2 for RNA-Seq. Contrast matrices between selected groups are listed in Supplementary Table **S1**  Supplementary Table S1
Genes (8): ZNF296, CD247, CD63, COA3, PPP1R16B, PTBP2, POLR3C, TTC28

Column: 41375_2020_965_MOESM2_ESM.xlsx-signature_genes-Unnamed_239
Caption: and DESeq2 for RNA-Seq. Contrast matrices between selected groups are listed in Supplementary Table **S1**  Supplementary Table S1
Genes (8): IGF2BP2, GLIPR2, PPM1J, CPNE8, ARPC3, CHRM3, TBX19, CCDC71L

Column: 41375_2020_965_MOESM2_ESM.xlsx-signature_genes-Unnamed_240
Caption: and DESeq2 for RNA-Seq. Contrast matrices between selected groups are listed in Supplementary Table **S1**  Supplementary Table S1
Genes (9): VRK2, LGSN, SLC25A16, ZNF202, GTF2F1, GPER1, GATA3, ATP6V1G2, RUNX3

Column: 41375_2020_965_MOESM2_ESM.xlsx-signature_genes-Unnamed_241
Caption: and DESeq2 for RNA-Seq. Contrast matrices between selected groups are listed in Supplementary Table **S1**  Supplementary Table S1
Genes (7): TAP2, TSPYL4, NRGN, ZBED6, ADGRL1, PTPN13, FLAD1

Column: 41375_2020_965_MOESM2_ESM.xlsx-signature_genes-Unnamed_242
Caption: and DESeq2 for RNA-Seq. Contrast matrices between selected groups are listed in Supplementary Table **S1**  Supplementary Table S1
Genes (8): FBXL20, SNX9, PSENEN, OR51S1, DUSP7, UNG, HEMGN, PCSK5

Column: 41375_2020_965_MOESM2_ESM.xlsx-signature_genes-Unnamed_243
Caption: and DESeq2 for RNA-Seq. Contrast matrices between selected groups are listed in Supplementary Table **S1**  Supplementary Table S1
Genes (5): EMG1, DHX30, EIF2D, NRROS, POT1

Column: 41375_2020_965_MOESM2_ESM.xlsx-signature_genes-Unnamed_244
Caption: and DESeq2 for RNA-Seq. Contrast matrices between selected groups are listed in Supplementary Table **S1**  Supplementary Table S1
Genes (5): BANF1, PITHD1, ADA, PPM1J, PDE6G

Column: 41375_2020_965_MOESM2_ESM.xlsx-signature_genes-Unnamed_245
Caption: and DESeq2 for RNA-Seq. Contrast matrices between selected groups are listed in Supplementary Table **S1**  Supplementary Table S1
Genes (7): PHIP, FAM3B, YTHDF2, EIF4E3, BCKDK, SORBS3, AMHR2

Column: 41375_2020_965_MOESM2_ESM.xlsx-signature_genes-Unnamed_246
Caption: and DESeq2 for RNA-Seq. Contrast matrices between selected groups are listed in Supplementary Table **S1**  Supplementary Table S1
Genes (6): FBXO15, VPS13C, TMEM147, TENM1, SMIM24, SFXN2

Column: 41375_2020_965_MOESM2_ESM.xlsx-signature_genes-Unnamed_247
Caption: and DESeq2 for RNA-Seq. Contrast matrices between selected groups are listed in Supplementary Table **S1**  Supplementary Table S1
Genes (8): TVP23C, ZBED11, IRF8, LDLRAP1, ALG3, RPS6KA3, ZFAND2A, CERT1

Column: 41375_2020_965_MOESM2_ESM.xlsx-signature_genes-Unnamed_248
Caption: and DESeq2 for RNA-Seq. Contrast matrices between selected groups are listed in Supplementary Table **S1**  Supplementary Table S1
Genes (7): OLFM4, CHD3, SEMA4A, TMEM150A, SIGLEC7, STAT1, IFNAR1

Column: 41375_2020_965_MOESM2_ESM.xlsx-signature_genes-Unnamed_249
Caption: and DESeq2 for RNA-Seq. Contrast matrices between selected groups are listed in Supplementary Table **S1**  Supplementary Table S1
Genes (9): VSIG10, SP4, BMF, DNTTIP1, IPO4, PPT1, PAM, MERTK, HS3ST3A1

Column: 41375_2020_965_MOESM2_ESM.xlsx-signature_genes-Unnamed_250
Caption: and DESeq2 for RNA-Seq. Contrast matrices between selected groups are listed in Supplementary Table **S1**  Supplementary Table S1
Genes (8): PARD3, STK16, AP1AR, AGMAT, RLN2, DUSP2, GNAI1, PPME1

Column: 41375_2020_965_MOESM2_ESM.xlsx-signature_genes-Unnamed_251
Caption: and DESeq2 for RNA-Seq. Contrast matrices between selected groups are listed in Supplementary Table **S1**  Supplementary Table S1
Genes (5): MED21, MECOM, HLA-DQA2, ARMH3, TPP1

Column: 41375_2020_965_MOESM2_ESM.xlsx-signature_genes-Unnamed_252
Caption: and DESeq2 for RNA-Seq. Contrast matrices between selected groups are listed in Supplementary Table **S1**  Supplementary Table S1
Genes (6): KIAA1586, CD72, CMYA5, UBE2L3, DNMBP, ZDHHC9

Column: 41375_2020_965_MOESM2_ESM.xlsx-signature_genes-Unnamed_253
Caption: and DESeq2 for RNA-Seq. Contrast matrices between selected groups are listed in Supplementary Table **S1**  Supplementary Table S1
Genes (8): MAGED2, CIAPIN1, ST3GAL1, MYO1F, ACTN4, HPSE2, KDM4C, SCYL2

Column: 41375_2020_965_MOESM2_ESM.xlsx-signature_genes-Unnamed_254
Caption: and DESeq2 for RNA-Seq. Contrast matrices between selected groups are listed in Supplementary Table **S1**  Supplementary Table S1
Genes (7): UBE2E2, STX3, EEF1B2, DSG2, P4HA3, DDX18, COTL1

Column: 41375_2020_965_MOESM6_ESM.xlsx-Bond_data_ICGS_guide_genes-UID
Caption: (HSPCs, CD34+), myeloid cells and thymocytes (Supplementary Fig. S3A and C and Supplementary Table **S5**)  Supplementary Table S5
Genes (294): CPD, ANTXR1, GALNT2, MYO7B, ANKRD22, TBCD, PTGR1, LAMP2, RNASE3, MDH1, CD3D, ADAM8, HP, FXYD2, ACVR2B, PTAFR, NCF4, C1orf162, HNMT, TNFAIP6, ADGRG3, ADAMDEC1, TCF7, SRGN, WDFY3, KCNE3, VDR, MANSC1, LCN2, KCNQ1, RAPGEF5, PBX3, COL4A5, RIT1, BST1, GXYLT2, HOXB4, HHIP, APOC4, MAP3K13, TNFSF13, LCK, UGGT2, S100A12, CNTN1, FOXC1, SIGLEC5, HOXB7, CRISP3, MMEL1, FUT4, FAM110C, VSIR, MPP7, ARG1, CD1B, HOXA3, CSF3R, DYSF, SLCO4C1, MAST3, FAT1, CKM, GPR160, SAGE1, CAMK4, CTNNA1, PSTPIP1, SUCNR1, BCL11B, PIEZO2, MPO, TMEM216, CD3G, ZAP70, TREM1, CHRNA3, HOXA9, PADI4, ORM1, JAG1, FGFR1, TNRC6C, TMX4, FAM110B, ELOVL4, DGKA, SKIDA1, ELANE, FCAR, PITPNM2, SEC16B, S100P, PRXL2C, SV2B, SELP, FOLR3, CDA, DEFA4, GPR84, PRG2, FAM81B, TACSTD2, CLEC5A, MVP, PARD3, PLXDC2, MAMDC2, RASGRP3, SORT1, SEC31B, DMXL2, MZB1, NXF3, CARD9, ARL4C, DSC2, TSPO, RTL8C, CSF2RB, COL9A2, MCEMP1, LMNA, ALDH3B1, PNP, CEACAM6, AZU1, DPP4, RNF24, HOXB3, CCL23, PROK2, PXYLP1, TKT, SLC26A8, SHISA2, NCR2, HOXA7, LRP10, SCHIP1, SGMS2, COCH, TMT1B, RGPD5, S100A9, SFXN3, MMP8, CSTA, RNASE2, BIK, PCBD1, PTX3, SLPI, NDST3, GYG1, FRAT2, RGPD2, PEX5L, CLC, SLITRK4, CMTM5, MGAM, ITGA1, CEBPE, CR2, SERPINB10, CLU, PCNX2, RUFY3, ABHD2, PGGHG, SLC16A5, HOXA1, RNASEH2C, PRTN3, NSG1, DEFA1, SELENOP, NR6A1, GCA, ALAS1, CMTM1, TMEM131L, GSDMB, TP53INP2, MSRB1, GPX3, PRG3, CAST, LRG1, PLEKHO2, TOM1L1, S100A8, TCN1, CLMN, VIM, LTBR, LUC7L3, GGT1, QPCT, ANXA3, MMP9, SERPINB2, CLTCL1, OGN, MITF, BPI, HOXB2, CAMP, TIMP2, MAPK8, CEACAM1, FRAT1, ABCC6, IQCK, CPNE8, CHRNA5, HOXA5, MXD1, MTUS1, MAML1, RAB27A, CYP4F3, ITGA2B, CFD, C3orf80, ZSCAN4, PLPPR3, CPEB2, NKX2-3, TASP1, ADGRE1, GCC2, H2AC18, SDSL, MEIS1, SGPP2, PILRA, RASAL2, PRICKLE1, ORM2, NOTCH3, GRN, CCDC138, HOXB5, PLOD1, ARSD, XG, MS4A3, CTSD, HAL, CEACAM8, SLCO3A1, ROPN1L, CTSG, DGKG, NME8, PGLYRP1, LAT, ABHD5, HOMER3, SCN2A, MMP19, CREB5, SLC30A4, CHI3L1, PI3, LRMDA, ADRB1, MAL, HOXB6, NINJ1, UGP2, EPX, FRMD3, CT45A6, LTF, SLC38A10, CST7, ARHGEF40, RFX2, PRKCD, LZTFL1, FEZ1, HOXA10, MNDA, CDH2, AGTRAP, GALNT6, MAN2B1, PPP1R26, PGAP1, NRBF2, RTN2

Column: 41375_2020_965_MOESM6_ESM.xlsx-Bond_data_ICGS_guide_genes-row_clusters-flat; 41375_2020_965_MOESM6_ESM.xlsx-Chen_data_ICGS_guide_genes-row_clusters-flat
Caption: (HSPCs, CD34+), myeloid cells and thymocytes (Supplementary Fig. S3A and C and Supplementary Table **S5**)  Supplementary Table S5
Genes (5): BAG6, CLIC1, C6orf47, PRB3, GPANK1

Column: 41375_2020_965_MOESM6_ESM.xlsx-Chen_data_ICGS_guide_genes-UID
Caption: (HSPCs, CD34+), myeloid cells and thymocytes (Supplementary Fig. S3A and C and Supplementary Table **S5**)  Supplementary Table S5
Genes (445): NME5, FOXC1, SKIDA1, C1QTNF4, NFATC2, PSAP, TMSB15A, DENND6B, LHFPL2, NECTIN2, PLA2G1B, NINL, DEPTOR, CFAP92, SMPDL3B, SBK1, EPGN, F2R, BAALC, LPAR5, SKAP2, UNC79, PLA2G2C, CECR2, TUSC3, TBX10, GBP4, CIB3, GLYATL2, NKX3-2, RTL6, LAT, CDS1, CTSW, TNFSF4, PRKCZ, AMZ1, CD40LG, CCND2, COL14A1, SIPA1, PPM1E, TRH, PTPRR, ZDBF2, OR1L8, DPYSL3, RASSF1, JUP, ACOX2, AVPR1A, SLC37A1, SLC2A5, DYTN, KLRF2, CHRDL1, TOR4A, ARHGAP22, ANXA2, RORB, FAT3, KLRF1, SH3BP4, SLAIN1, GLDC, LRRC10B, HOXA7, SH3GL3, RAB27B, SLC25A4, DMBT1, TRIM59, CMBL, FMO5, GJC1, ANKRD33B, SPOCD1, BBS7, GBP5, RUNX3, PIM2, MGLL, SHOX2, MATK, SLC35G1, THEMIS, HOXA10, PTPRK, TMIE, TNFRSF12A, PRKAA2, IRX3, PTGS1, TTC22, CHKA, TSPAN6, HNRNPLL, ACY3, ZNF503, MST1R, IL4, MEIS1, INKA1, TNS4, ATP9A, CCL13, ZMIZ1, PLCL1, SNAI3, LRRC2, TPSB2, FAM180B, MYO1C, TNIP3, MEF2C, NDRG2, PAX9, TMEM273, HOXA6, CDYL2, COL2A1, TMEM132D, EEF2KMT, STAP1, RPL39L, SGCD, SLC45A3, RASEF, LGALS12, LAT2, ENO2, FAT1, TTLL10, EGFL7, SPINT1, RALGPS1, NYNRIN, CIITA, DENND2D, NUDT10, SOX5, LTK, CBX2, KANK2, INAFM2, RAPGEF3, GOLGA8Q, ZNF114, TBL1Y, SLC43A1, PLCB4, MAPK12, CCDC62, IRF5, BARX2, FGFR2, C3orf22, TNS3, TMEM150B, ASAH2B, PDZD8, TMEM238L, ISL2, LRRC75B, HOPX, HOXA1, CDC42BPA, TMC2, FAM149A, GLB1L2, RASSF6, CHRFAM7A, ACOT11, C14orf39, FCRLB, ZFPM2, TMEM150A, ANKFN1, TIE1, ELAPOR1, MED12L, HKDC1, INPP5D, ZFYVE9, DLL3, PCDH19, PCDH9, KLC2, MAGI3, FRMPD3, HOXA13, PHACTR3, ZBTB46, SIT1, GREP1, IRAK2, EFEMP1, MCTP2, GUCY1A2, SLC6A15, ZNF541, ZNF536, EIF5A2, KIF26A, DRAM1, GOLGA8T, CEP128, IL12RB2, JAKMIP1, EEF1A2, LINGO3, NUP62CL, ADAM33, NUDT11, PTPN3, PROSER2, SLC7A3, KCNC2, CTSA, NIPAL2, CLEC2A, SLC24A3, LITAF, VWA2, CERCAM, BEX3, SDR42E1, GGT5, PROX1, TSHR, ANTKMT, NOG, VPREB1, ECHDC2, RASGRP1, ABCA2, CD2, METRN, GSN, TMEM64, SMIM43, TTC16, HHEX, ABCA4, GNG7, BTC, ACTN4, HSH2D, MMP16, EPHX2, CD244, SLC2A7, GH1, USP44, SPAG6, SLIT1, LPAR3, SPATA20, BEX2, SIX6, FLRT3, OGDHL, RND2, PLXNC1, LINGO2, MN1, GPT2, EMID1, CDCP1, HOXA5, CCL1, PHTF1, SORT1, SYT1, FER1L6, LRMDA, CHRNB4, RSPO3, PRSS57, SSTR3, PLAAT3, BCAM, LRP6, MGST2, FOXL1, COX8C, DNAJC1, OGN, CPVL, ICAM1, PDZD2, MLC1, KIF5A, NMNAT3, TSPAN32, MAMLD1, CNN3, PLEKHH2, TTC7B, NAP1L3, APOBEC3H, OR10K1, NEO1, ARHGAP29, DDI1, SKAP1, CD79B, HLX, WFDC1, IGFBP7, NOVA1, RTL8B, DOK3, ALDH1A2, C3orf52, GLB1L3, LCK, MAP3K8, ANXA5, TUBB4A, SERPINB6, VMP1, NTN1, C10orf71, GOLGA8O, PRR18, NECTIN1, LAMP3, THEM4, HOXA9, EFCC1, MORC4, C11orf21, LAPTM4B, HRH4, BCL3, SNX2, CRACR2B, TCEAL5, NPM2, KCNN2, HOXA11, ERMP1, TRPC3, HOXA2, RTL8A, PIRT, MB, MERTK, BTK, PDE4B, FA2H, JPH1, BEND4, MAML3, PLXDC1, PRL, TBC1D8B, ZNF608, CELSR2, KBTBD13, DLX1, ULBP1, PALM, LYN, CSF1, LATS2, HOXA4, DIRAS1, SH3RF1, GOLGA8S, DOCK6, AMER2, GPA33, VWF, ARRB1, KCNG3, ATRNL1, EBF4, CLEC14A, TXNRD3, XYLT1, SMARCA2, CXADR, RBM11, CD8A, DLG3, TNR, MACC1, SPNS2, CD28, MANEAL, GOLGA8M, ZBTB16, PDGFD, RHOU, UNCX, TBC1D30, MCHR1, ZDHHC14, TRAM1L1, PLEKHA1, NFKBIE, SLC9A7, TFAP2C, PAK3, ROR1, KANK3, CHAT, P3H4, ANTXR1, MFHAS1, GOLGA8R, ARMH4, ABCA3, AADAT, PAX5, WDR17, FOSL2, LAMB4, DHRS3, TP63, S100Z, BICDL1, BCL2, SLC12A5, CHN1, PRPH, CLIP2, FAM241B, PCBD1, SLAMF6, GOLGA8N, CPLX1, HOXA3, ASAH2, PSAT1, CYP26A1, RTL8C, CLCA1, VIPR2, ELOVL4, HUNK, DSG2, CCNI2

Column: 41375_2020_965_MOESM6_ESM.xlsx-Liu_data_ICGS_guide_genes-UID
Caption: (HSPCs, CD34+), myeloid cells and thymocytes (Supplementary Fig. S3A and C and Supplementary Table **S5**)  Supplementary Table S5
Genes (1615): PALM, TPO, PTPRS, SERF2, ZBTB16, NME1, VWF, NLRP6, RUNX3, GADD45B, PTPN14, IRF2BP2, THEMIS2, FAHD2A, RGS13, AKR1A1, SPATA6, ANTXR1, CDKN3, ITGAL, SCRN2, RRM2B, CEBPD, CD4, COL22A1, SLC18B1, MALT1, RNF215, TLR5, ZCCHC14, FOXL1, FOXP1, DGKE, CYTH4, GSN, CLDN10, MNAT1, VEGFC, SIX6, LILRB4, HADH, CYBA, PWWP2B, SLC45A3, NECTIN3, SPATA20, ZNF469, IFNGR1, JUP, NUDT19, REPS2, GLYATL2, IL3RA, MEIS1, LRRC28, GLT1D1, MOB3B, INA, LRRC57, SLC37A1, PLEKHG1, MCM8, E2F3, WDR41, KSR1, SCPEP1, COQ2, AGPAT4, MICALL1, CXXC5, LYN, PMM1, JHY, LSM5, PHF23, TNRC18, ATG16L2, SBK1, FLRT3, ELFN2, PCDH10, ELK3, EMID1, NAXE, CCND2, CACNG4, MYLK, TNFRSF18, SLC24A3, SERPINB6, CD3E, MN1, RND2, MMP11, SCARB2, COX7C, RBM47, LTBP1, ATPAF1, VPREB1, UPP1, DMAC1, NDUFB3, NT5E, TXK, CADM4, TYROBP, ZEB2, S100Z, H4C6, TMEM273, SUCLG2, RAP1GAP2, RHBDF2, TBKBP1, DPM3, NSG1, RAB15, METAP1D, HK2, PTTG1IP, ZNF862, BHLHE23, IFFO1, PTGDR, GATD1, NEK3, CAMK1D, AHR, PPCDC, NKX2-1, ATP5MK, OAF, NLRP3, CLEC5A, SLAIN1, GDF11, ZC3H12D, TRIM59, ASPDH, HSPB1, COA6, HACD1, DGKH, EIF2D, TASP1, C11orf21, NCF4, YEATS4, DYNC2I2, DIPK1A, ZNF608, TAL1, KCNE3, ELAVL4, HSH2D, LMNB1, RELT, RAG2, BAZ2B, FAN1, ARMC10, REEP2, PROSER2, MZT2B, CSTA, CHKA, GALNT14, VWA1, GINS2, SHANK3, ZDHHC15, MMRN1, CZIB, TLX3, ACY3, NPNT, SERTAD4, EBP, TUBB2A, GPX7, KIF5A, PLEKHO2, CEACAM4, MRPL36, STK38, IL12RB2, JDP2, PLAAT3, SALL2, GJB2, HPGD, SELENOW, MYO6, GINS3, UNC93B1, NBPF10, CSF2RB, RAI14, GOLGA8J, BOLA3, VDR, HOXA7, NUDT11, TMEM14C, INPP1, PYURF, SLC16A3, PCSK4, FTH1, GCSAML, RFC5, TRIM71, CARNS1, FTL, COA7, RASGRP1, RORC, PSAT1, TNFRSF4, GABRD, POLA2, MDK, PRDX2, FLYWCH2, KBTBD6, NIN, TMEM141, CTSA, EVI2A, SPAG6, IRX6, F2RL1, S1PR1, KIAA1549L, RGCC, FMNL3, RANBP1, MAP3K8, PPP2R5D, HRK, MBP, CACYBP, AMFR, RTL8A, RNF168, PIN1, MAGED4B, ANAPC15, NUDT10, RAB3A, SPNS3, FRRS1, PDIA5, EFHC2, SWT1, CCDC78, BTK, KDM5B, CYB561, FCGR2A, KCNK12, LTBR, CDK2AP2, NIPAL2, PRDM1, COX14, PLAU, RHOB, TMEM217, CCS, SCARB1, CD40LG, COL9A3, RHOU, COL5A1, SYNJ2, TMEM14A, PTPRM, FBLN2, CD7, PLCG2, LRP11, MANBA, AJUBA, CD8B, MAN1A1, FXYD5, KCNIP3, SHD, PCNA, RAB33A, CISD3, SIT1, FHIT, SLC15A2, TRIM41, FBXO5, LFNG, PRR5L, HYKK, RASGRP4, FAM171A1, PEX5, TYMS, ANXA5, RGS1, ITGA2, CMTM4, MAP3K12, HOXA11, GOLGA8O, KIRREL2, DOCK6, PMAIP1, SGO2, IL17RB, CEBPE, HLX, WNK2, LETM1, ANTXR2, SH3TC1, CD6, TMT1A, DDIT3, TSHR, DTYMK, SLC25A25, TSPAN6, EIF6, ATP5PD, RARA, SMIM14, GOLGA8T, NID2, MS4A3, SIX5, ANKRD37, HOXA4, SH3RF3, ST3GAL1, CDH24, ATP8B4, CEP128, PLEKHG4, TLE1, AUTS2, RAD51, FHL3, CLEC12A, RMND5B, FOSL2, CDK2, NFE2, SLC12A6, HAGHL, OGN, CYP2S1, LATS2, FAM117A, DTD1, S1PR3, CST7, DPF3, SPOCD1, PDZD4, ELF4, MSR1, IL9R, SEMA4A, GAD1, DNAH17, HDAC4, TASL, NEK6, CHRDL1, NKX3-2, TNS3, HMHB1, MBOAT7, PYGL, CDC42BPB, RTL8C, INPP5D, PTPRN2, ZNF516, PLXNC1, PC, DTX1, SMIM20, SPTBN2, EXOSC9, TCF19, R3HDM4, MLLT11, HOXA5, USP46, FUT7, GAS2, GAPT, KANK4, NCAPD2, CCDC125, CAPS2, AKAP12, CTSW, SCG2, RHOQ, DGKG, INPP5A, PARD3, CFD, FLT3, TRIM17, ATP5PF, FBXL14, CD3D, RAG1, DYTN, CPVL, SKAP2, SS18, AMN, EMB, JCAD, GRAMD1B, CTSB, NYNRIN, PARK7, NAV1, PLPPR1, PLEKHJ1, SNX10, PRRT4, INPP5B, CELF5, GRIK5, RPS6KA2, PLCL1, ZDBF2, CTSS, TRMT112, PHGDH, UNG, RNF220, IRAK2, TP73, METRN, FRY, CD200, ITGA9, ITGB1, CD244, ZNF35, MDH1, CMBL, KIRREL1, LZIC, HSPH1, SLC1A3, ARNT2, DCHS1, MFSD1, PRDX4, CCND3, QPRT, HLA-DRB1, FAM120AOS, TEDC2, GATAD1, KLHL27, MILR1, PLCB2, NDUFA2, PLEKHG5, GPR174, HAS3, ABCB1, TSR3, TMEM213, TMEM131L, MPST, PITPNM2, CEP170, NEDD8, CNN2, HKDC1, MANEAL, GNG7, RALGPS1, SEZ6L2, GFRA3, P3H4, VCL, AGAP2, PHETA1, LCK, NTRK1, FSTL1, MERTK, MYO1G, HIRIP3, OXCT1, PLTP, TNFSF13, ALS2, CAPNS2, ZYX, TRH, RCOR2, MB, IGFBP5, CRHBP, SIGLEC14, GOT2, ASRGL1, TFAP2C, LILRA2, DUSP3, RIPK4, CIBAR1, TES, ARRB1, MCMBP, NR4A1, TRAF3IP2, GPRASP3, ZNF354C, GOLGA8Q, STK3, TMSB15A, ADCY9, OGFRL1, SLC39A11, CCR2, SIRPB2, DDAH1, GAS2L1, LIMD1, TCFL5, PLOD1, GPR157, LAPTM4A, THEMIS, INO80B, LAT, H2AC25, ZCCHC24, TEC, NCOA3, CAMK1, C17orf67, CXADR, IL18, RNF166, PXMP2, NCF2, C9orf40, SIPA1, MNDA, SH3BP1, SHMT1, GIPC3, LRP3, DEPDC1, MCM3, SLC29A1, GRPEL1, IRX3, MRPL51, RPL26L1, PDSS1, DOK4, IL18R1, NLGN4X, CR2, BANF1, NIPSNAP1, PFN2, TNFSF13B, BEND4, SPI1, ADGRE1, BAMBI, DRAM1, USP5, PLEK, SLC2A13, DYRK2, IFT46, C14orf39, NECTIN1, LY86, TXNRD3, ITPRIP, ELOB, DHRS4L2, TLR1, ITGAE, PRKAR1B, FBLIM1, HMGA2, SMIM11, TCF4, RPS6KC1, CLIP2, HHEX, PHKA1, ZNF662, DACT1, HOPX, PDAP1, RHOBTB3, LIMS2, JAKMIP1, VIPR2, LOXL3, TNFRSF10C, HOXA10, SLC2A6, PFDN6, TRIM46, CD33, FAM43A, TBC1D5, STX3, JPH1, XYLT1, WIPI1, CD300LB, SPOPL, LARP6, PNPO, KCNK5, OBSL1, RADX, ITGAX, LEF1, SMAD1, IQGAP2, DENND6B, BICDL1, EBF4, KSR2, XPNPEP1, RBFOX2, EPHB4, PLPP4, DHFR, ELN, MYBL2, LRRN2, PRKCQ, PNP, ST18, SUMF2, RLIG1, WWTR1, GRN, ZNF385D, MYCN, ZP1, NLE1, BICRAL, LRFN2, ATP9A, MICOS13, ADM, THAP1, PHACTR1, PAG1, ZMIZ1, DPEP2, ACE, RXRA, CTSZ, FAM50A, SNAI3, RAD51C, CACNA1I, RHBDD1, SNTB1, RAP1GAP, L3MBTL4, DLG3, KCNQ5, HSPE1, ALDH1A2, WT1, AAMDC, NT5DC2, NOTCH3, ABCA2, LIMD2, GINS4, ADAMTS3, MCM4, CCNA1, POLD2, CDC25A, TNFSF9, NPR3, SIAH2, MZT2A, CD2, IL32, JPT1, GNA15, ZWINT, ADM2, YBEY, ANTKMT, CCDC34, MEF2C, TGFB1, ELANE, BEX1, SHISA2, KIFC3, KLLN, CHST11, TNFSF14, NKX3-1, CDH4, ATP8B1, GIPC1, GNG4, MRPS18B, IFI27L2, BORA, HLA-DPA1, PDE6G, TBC1D16, STAR, OLIG1, MYO1D, OXER1, SUCNR1, TOP6BL, MAF, HGF, CARHSP1, POP5, ECPAS, GDF10, FUNDC2, MFSD2B, LSAMP, CCDC171, RFLNA, LAT2, PLIN2, SKAP1, SLK, SCN7A, TMEM42, DAPP1, DSCC1, LRRK1, CCNA2, THYN1, FCER1A, PPIL1, POLL, LAPTM5, NREP, COPZ1, CACHD1, DDAH2, ARHGAP39, TMPO, TENM3, TPCN1, ARC, NDUFA7, SH2D3A, SLIT1, RNF130, LRR1, SMYD3, VCF2, PSMG3, CPB2, RPA1, PITX1, PDE4B, NACC2, LYZ, NFATC1, ALDOC, FLT4, SLC29A4, ELOVL4, PIK3CD, CYP4F2, CD1B, NFATC4, CABLES1, DLL1, PRMT6, BOP1, CENPK, BCL2L2, WDR54, PAFAH2, GPRASP2, STX4, SUPT3H, PPIP5K1, DTX3, ZBTB46, OBSCN, HOXA2, EXOC4, LRRC25, PSAP, MME, CEBPA, LMBR1L, DNM1, OLFM2, SLC16A13, TSHZ3, PLXNB2, SAC3D1, TSPAN13, GLB1L3, FAHD2B, MTM1, MEGF6, DENND3, PDGFC, BCHE, COL24A1, GRIP1, GBP2, CLGN, PGP, MICAL2, LRRC8A, FAT1, PSD, CD247, TMEM98, BBS7, RNF19B, CHRNA3, DOK2, NAT14, HTR1F, SLC35E4, STOX2, ANKRD27, CFH, SNRPD1, SFMBT2, NOVA1, MEA1, HPGDS, SEMA4B, POGLUT3, TFEC, PLAC8, AQP3, PTPRF, RASSF2, ZNF827, DEPTOR, DNMT3B, LAMP3, GGT5, KRT1, CFTR, DLGAP4, PAX9, PTPN3, MYOZ1, EGFL7, SWI5, FAM149A, TNFSF10, MEX3B, SORBS1, DDO, LRRC38, SDK2, POLR2I, ARHGEF26, TLR6, SPRY1, GBP5, SAMHD1, GLB1L2, MAP6D1, PLD1, CCL1, CABCOCO1, TMEM151B, IL4R, PTGS1, BAALC, STMN1, GBGT1, FANCE, SH3PXD2B, C5AR2, COX11, NDUFA6, TC2N, CSRP2, RGPD2, USP1, ATP5MC2, MBOAT1, WASHC4, JAM3, SLC27A5, VSIR, CHST1, PTCH1, ATP5MC3, PLCB4, ZNF445, PPP1R16B, CD8A, PCBD1, C12orf75, QTGAL, P2RY1, TGFBR1, MRPL14, TMEM62, ZNF621, FIBP, NDUFAF2, LGALS1, CORO2A, CSF1R, SGK3, TSPAN2, MED12L, SH3BGRL2, BNIP3, SOX5, PHB1, SIRPA, NEBL, DPCD, RMI2, STAT5A, BEST3, HSPA6, CDIP1, MLC1, PRKAB1, RAPGEF5, CYSLTR1, LHFPL2, OSTC, SMPD3, RALGAPA2, DENND11, CPEB2, LRATD2, EPHX4, HSPA1A, HDHD5, PDCD1, EXD3, ADGRG5, JOSD2, FANCL, ATCAY, HLA-DMA, OSCAR, FSD1, SLC7A5, RHEX, CD44, SLC75A1, PTPN12, AHCYL2, IL12A, TNFRSF12A, PLEKHH2, PLD4, OIP5, NTN1, CHST12, NDC1, CD69, MTCL3, SLC9A7, PAM, NIF3L1, SUSD1, FOXC1, ACVR2A, NINL, NUDT14, HMGB2, SERPINB10, GOLGA8K, TBCA, MAGED4, FAM167A, ZNF358, KRT72, CYP2U1, IER3, PTRH1, CCDC57, SH3RF1, SMCO4, GFRA1, COMTD1, E2F7, KIAA0513, DHRS4, MAP7, FCHSD2, IGLL1, UQCRQ, CUEDC2, MRC2, ETNK2, MGLL, RAB11FIP4, SLFN5, MFSD2A, ADAM15, CLNS1A, KLHL17, LSP1, ECRG4, RCC1, SPECC1, ASB9, BAIAP2, DAPL1, F2RL3, REV3L, ACTA2, RGPD1, MRPL23, KLHL2, CCDC85C, CLIP3, BTN2A1, MYO1F, NHP2, E2F2, GBP4, CHRFAM7A, ADRB2, ABRAXAS1, MAML3, SORL1, MGST2, AZU1, IRS1, GPRC5C, CREB3L3, SEMA4F, ZSCAN9, COMMD4, SLC1A4, ROMO1, METRNL, CD1C, CDC25B, RORA, COL2A1, CRIM1, SIAE, SPATS2L, SERINC5, PCDH8, ACTN4, CRTAP, HOXA9, LCT, ZNF165, CACFD1, SPTLC3, EDIL3, TFRC, MAGEH1, ATP23, SLC35E1, PPP1R10, CCDC167, ANKRD33B, TLX2, ADGRE2, MCM7, HTATIP2, PTCRA, PANX2, RBBP8, MPO, PRTG, KLC2, LPIN2, NAB2, SNRPD2, NINJ2, RNASEK, GOLGA8N, SRGN, H3C15, MCTS1, SERPING1, ESCO2, SLC32A1, RASAL1, AMN1, ENO2, CYBRD1, STAT3, ELMO1, PRKAG2, ZNF792, MRPS26, GPR153, AKR1B1, FAM171A2, PKIG, SETD6, SPARC, TPST1, ATRNL1, ZNF503, CSF2RA, SMPDL3B, NDN, TMEM102, OR10T2, ST8SIA6, APOBR, GALNT7, TMEM150B, WASHC3, DPEP1, NFIX, GPR132, IL4, SPIN4, VSIG10, SLAMF6, SNED1, SORT1, SAT1, CGN, ABHD8, TSR2, TFDP2, ZNF521, ETV6, KLHL6, HAVCR2, SLC31A2, CNN3, ECHDC2, USP12, DLG5, MACROD2, COL14A1, PNMA6A, USP35, GFI1B, MRPL11, MFSD6L, HAAO, CDPF1, CMTM8, CENPM, GPT2, SLC29A3, USP20, DEK, PTPRE, C3orf52, CACNB2, QNG1, S100A4, TSPAN32, EMG1, LGALS12, HSPA1L, TARBP1, DDR1, VWDE, RIPK3, GZMM, APIP, KRT73, CXCR2, UBASH3B, TMX4, PLXDC1, YJU2B, STON2, PSMC3, LRRN1, APOBEC3D, MRPL57, MYO5C, STOM, FA2H, RAVER2, SERHL2, CYTL1, PHTF1, ANKRD1, ATP2C1, STK32C, FANCC, BAG2, SLA2, SH2D2A, FGFRL1, GDF15, SCAMP2, FCGR1A, METTL26, PPARG, MRPS11, SLC16A1, DAB2IP, CD300LF, PBK, CD1E, DNPH1, IGSF9B, PRAM1, H2BC3, GGT7, SHROOM3, PAICS, FNDC3B, HDAC9, LRRC61, DFFB, DIRAS1, MACC1, PRTN3, EIF5A2, NBAS, DUSP5, OTX1, BMP1, APRT, FLOT1, DNAJB4, APLP2, CLCA1, SCUBE1, SKIDA1, PSRC1, ZNF785, KRT2, MTA3, CD27, UBE2F, TBX4, TNNI2, PIK3R6, CBR1, MDFI, FEN1, GOLGA8R, SDR42E1, CSN1S1, CD1A, DNAJC1, GCNT4, PGAP3, CDC6, CCPG1, SMO, TMEM14B, DNAJB1, DUT, C19orf38, LEPROT, MFHAS1, NUDT16, LPCAT2, PRCD, RPL39L, TRAK1, DRC4, H2BC14, PCBP3, ZNF620, NTHL1, XTBD1, STAM, INKA1, ISOC1, ITGAM, GABBR1, AGBL5, ETS2, SCN3A, AAK1, NUP62CL, KAZN, DCTD, ICOSLG, CENPB, TTC16, ARK2C, EXOC6, FAT3, GCHFR, CEP83, CD180, ARHGEF17, NDUFB5, RPA3, IDH2, FBXO25, DDT, ADAMTS17, NIPSNAP3A, HOMER1, FKBP1B, CNPY3, KLF3, RUNX2, ACOT7, IER5L, PUDP, KHDC1, MATK, ARL2BP, PTPRK, BLMH, PXYLP1, LPAR5, GALNT1, MCTP2, SLC19A2, B4GALNT4, MAD2L2, ZBTB7B, MYL6B, TGM5, CITED4, RAP1A, DPY19L3, RUMY2, TCF7, TXN, DMBT1, CHST2, C22orf15, SPNS2, GOLGA8M, MIF, IFITM1, CYRIA, NECTIN2, TPM4, ERI3, GAB3, B3GNT8, MAD2L1, SCML2, PRTFDC1, MSRB3, TBK1, CDC26, TLX1, SLC66A1, PDZD8, WDFY4, HEATR5B, PRSS57, TRIP13, TTC28, LRP6, TIE1, IGFBP7, FES, CD1D, URM1, NLK, ST8SIA2, FBXO41, AMPD3, ZNF467, PREX1, NDUFB1, ARRDC4, B3GNT9, HID1, EXT1, ASAH1, KCNQ4, CD74, PDZD11, HERPUD1, NEIL2, ZNF660, DNAJC19, CIITA, TLE4, MGMT, ZNRF1, IRF5, ZNF563, NDUFAF8, RASSF1, LY6H, DLG4, THOC7, HOXA1, GAB1, SNAI1, IL6R, ARHGAP22, RHOBTB1, H2AZ1, SLC7A3, FAM124B, GRHL1, GFI1, CD55, CR1, PPM1E, TUBB4A, HES4, H2BC26, NEIL3, FBXL16, PKIA, TMEM184B, BACE2, RABGAP1L, SCP2, HIC1, TMEM106B, ACSM3, LRRC2, SLC17A9, RNFT1, CDYL2, SWAP70, PTGER2, RNASEH2C, ENDOD1, AOAH, UAP1L1, SLC2A5, EPB41L5, RCAN1, SPAG16, ODC1, BEX2, KCNT2, RABEPK, CTSH, GALM, GCSAM, SOCS2, ATP5MC1, F8, NDFIP2, CELSR2, CAPG, C2CD2, GUK1, SESN1, TRAPPC14, ZNF775, NNMT, CLMB, ZYG11B, TCEAL5, KIF3A, NUDCD2, TMEM26, AIF1L, GJB6, ETV5, GOLGA8S, TBC1D19, CKB, CCT7, RGS10, SIGLEC5, CCT3, BEX3, WDR35, CHFR, HOXA3, LNX2, MNS1, CEP55, NDST1, ADAM33, NBPF3, GOLGA8H, TMEM132D, FAM184A, KIF22, SMYD2, NAP1L3, ACKR3, CSF3R, CATSPER2, RYBP, ICAM1, HOMER3, HNRNPLL, DAB1, CCNI2, SHROOM1, GNAZ, ASF1B, TMEM220, HS3ST4, SH3GL3, PPP1R1C, CALHM6, L1TD1, ADPRH, ZNF619, EPHX2, ARL4D, PECR, ITGB7, PARD6A, ADCY7, MCUB, CACNA1H, ODAD2, SMARCA2, MOCS1, HAUS1, GALNT10, ZNF768, NRN1, CLEC2A, LETM2, C14orf132, DUSP2, NETO1, PIK3AP1, ARHGAP32, KLHDC7B, SNTB2, RNASE2, SIVA1, PLEKHB1, MTURN, ERMP1, ACSF3, ALDH3B1, MPI, WDFY1, H4C4, EMP1, CHDH, VAV2, KIAA1586, CD86, HOXA6, NRTN, ATP6V0A4, TENT5A, HSPA2, LTB, ABHD12B, QTMAN, CHN1, SHOC2, EHD2, ZNF625, HYOU1, PTGR3, SNX14, PLXND1, VAT1, ZNF22, NFATC2, H3C14, OSBPL5, RFFL, CHI3L2, CAVIN1, HLA-DRA, MAFA, CDKN2C, PGF, HSPA1B, DRAXIN, ARL5C, HLA-DPB1, BCL2, GFRA4, PXK, PSMA5, RAB8A, RRM2, STAG3, MAL, CERS4, DUSP23, TCEAL8, CD3G

Column: 41375_2020_965_MOESM6_ESM.xlsx-Liu_data_ICGS_guide_genes-row_clusters-flat
Caption: (HSPCs, CD34+), myeloid cells and thymocytes (Supplementary Fig. S3A and C and Supplementary Table **S5**)  Supplementary Table S5
Genes (6): PRB3, GPANK1, CLIC1, MSH5, BAG6, C6orf47
